Gene lists read by software from the paper's tables and supplementary files (Rummagene). Names were converted to human gene symbols, whatever the organism studied; row order is not kept.

Genes (24): ALKBH3, ALKBH5, FMR1, HNRNPA2B1, HNRNPC, IGF2BP1, IGF2BP2, IGF2BP3, METTL14, METTL16, METTL4, METTL5, PRRC2A, RBM15, RBM15B, RBM33, RBMX, WTAP, YTHDC1, YTHDC2, YTHDF1, YTHDF3, ZC3H13, ZCCHC4
Column: v1.xml-TABLE_1-Full_names; v2.xml-TABLE_1-Full_names

Genes (8): ACSL4, BECN1, FTH1, FYN, GPX4, NCOA4, SLC7A11, TFRC
Column: v1.xml-TABLE_2-Ferroptosis_targets; v2.xml-TABLE_2-Ferroptosis_targets

Genes (5): IGF2BP2, IGF2BP3, YTHDC2, YTHDF1, YTHDF2
Column: v1.xml-TABLE_4-Readers; v2.xml-TABLE_4-Readers

Genes (8): METTL14, METTL16, METTL3, METTL5, RBM15, VIRMA, WTAP, ZC3H13
Column: v1.xml-TABLE_7-Writer; v2.xml-TABLE_7-Writer

Genes (11): ALKBH5, FMR1, HNRNPA2B1, IGF2BP1, IGF2BP2, IGF2BP3, YTHDC1, YTHDC2, YTHDF1, YTHDF2, YTHDF3
Column: v1.xml-TABLE_7-Reader; v2.xml-TABLE_7-Reader

Genes (26): ACSL3, ACSL4, ACSL5, ATF4, ATG5, CBS, CREB1, DECR1, DUOX1, FGFR4, FOXM1, FTH1, GCLM, GPX4, HOXA13, KRAS, LCN2, NOA1, OTUB1, PARK7, PGK1, PROM2, RRM2, SCD, SLC7A11, VDAC2
Column: v1.xml-TABLE_7-Targets; v2.xml-TABLE_7-Targets

Genes (8): ALKBH5, FTO, IGF2BP3, METTL14, METTL3, YTHDC2, YTHDF1, ZC3H13
Column: v1.xml-TABLE_8-m6A_targets; v2.xml-TABLE_8-m6A_targets

Paper: PMC13378040
